Paper: PMC2699831
Source: Rummagene, which extracts columns of genes from supplementary tables. Genes are given as human symbols even where the study used another organism, and not in the table's order.

Column: CG-10-51.nxml--Gene
Genes (5): ATP7B, CLCN5, FAH, GALT, SLC4A4
